Paper: PMC10953212
Gene lists read by software from the paper's tables and supplementary files (Rummagene). Names were converted to human gene symbols, whatever the organism studied; row order is not kept.

Column: 40001_2024_Article_1708.nxml-Table_1-Gene
Genes (13): ADRB3, APOC3, CETP, HSD17B13, LPIN1, LYPLAL1, MBOAT7, MTTP, PEMT, PNPLA3, PPARGC1A, SLC27A5, TM6SF2

Column: 40001_2024_Article_1708.nxml-Table_2-Gene
Genes (8): ALDOB, ENPP1, GCK, GCKR, IRS2, PPP1R3B, PYGO1, SPATA31H1

Column: 40001_2024_Article_1708.nxml-Table_3-Gene
Genes (6): CAT, GPX1, IRGM, MTARC1, SOD2, UCP3

Column: 40001_2024_Article_1708.nxml-Table_4-Gene
Genes (6): CNR2, IFNL3, IL13, IL27, IL6, STAT6
